Paper: PMC11286765 (part 2 of 8)
Gene lists read by software from the paper's tables and supplementary files (Rummagene). Names were converted to human gene symbols, whatever the organism studied; row order is not kept.

Column: 41598_2024_68109_MOESM2_ESM.xlsx-All_Cells-Unnamed_20
Genes (200): FBLN7, IL7R, CTSC, ISCU, NCK2, CXCR6, CD5, RAP1A, SRSF7, ICA1, SLAMF1, GYPC, CD52, FAS, MT-CO1, SIT1, PSMB9, ZNF292, SKAP1, UGP2, CFLAR, CREM, CNOT6L, RHOH, GBP2, AAK1, SH2D1A, IKZF1, TLK1, BCL11B, RPS19, CLEC2D, DDX5, GALM, SUB1, PHACTR2, RPLP1, CD4, FOXO1, SOD1, FNBP1, PARK7, ITGA4, GMFG, TSC22D3, PTPRCAP, HLA-B, LAT, IKZF2, MBNL1, CORO1B, HLA-F, ARHGDIB, RTKN2, TMSB4X, DNPH1, RPL6, SH2D2A, SLFN5, PIK3IP1, PBXIP1, CD27, PRDM1, LDHB, RPS29, RPS15A, SEPTIN6, CD37, HLA-A, GBP5, TIGIT, ITK, TNFRSF4, LAYN, ICAM3, TNFAIP3, UCP2, CD3E, TRAF1, IPCEF1, LIMD2, CD28, FANK1, JAK1, YWHAB, MAGEH1, CD7, TBC1D4, HCST, ZC3H12D, CDC42SE2, SMAP2, MT-CYB, APBB1IP, IKZF4, MT-ATP6, RASGRP1, PTPN7, TNFRSF9, TERF2IP, GATA3, STK17B, ETS1, CYTIP, CXCR4, RPL3, B2M, RPL28, CARD16, PHTF2, CCND2, PAK2, ICOS, CD96, BCL2, GPRIN3, GADD45A, NPM1, IL32, ARL6IP5, IL2RA, CTLA4, EEF1A1, STK4, DUSP4, LTB, RPSA, ANKRD12, SRGN, ARGLU1, RORA, CDKN1B, RGS1, RNF19A, DDX24, LCK, ENTPD1, NR3C1, CD2, RPS27, SAMSN1, SPOCK2, RGS10, PTPRC, CD53, EVL, FAM107B, RPS28, TRAF3IP3, RPL26, USP15, ARID5B, CD3D, SLC38A1, BTG1, TNFRSF25, SLA, RPL11, GLRX, PRKCH, RCAN3, LEPROTL1, PMAIP1, RPS3, RPL5, FYN, MAF, SIRPG, CORO1A, NAP1L4, BATF, RAC2, IL2RB, BIRC3, PSMB8, HLA-C, P2RY10, SAMHD1, HNRNPA1, CD247, HLA-E, ITM2A, LAIR2, IL2RG, CD3G, GNG2, BTG3, S100A4, GLCCI1, TNFRSF1B, RPL15, ZBTB38, ACAP1, RPS26, ISG20, FOXP3, STAM, DUSP16, TNFRSF18, PIM2

Column: 41598_2024_68109_MOESM2_ESM.xlsx-All_Cells-Unnamed_21
Genes (201): KRT8, PDGFD, PCBD1, GAS6, SOX6, EHF, PROX1, GOLM1, TMEM59, PHGDH, CFB, FAIM, CDC42EP1, SCTR, MT1F, TSTD1, CTNND1, CXADR, FGGY, ARHGAP29, UGT2A3, GGT6, COX7C, MPC2, CFTR, RHOBTB3, RAB17, PEBP1, NFIA, ATP1A1, NFIB, FILIP1L, S100A10, LAPTM4A, NDUFC1, ANXA2, REG1A, FAM3B, ABCC3, SLC16A7, CYSTM1, CITED4, DST, BICC1, SPINT2, ANXA4, DEFB1, PMEPA1, LAPTM4B, BCAM, SMIM22, PERP, TACSTD2, HHEX, DCDC2, ATP1B1, SFRP5, AMBP, ZBTB20, ALDH1A1, DMKN, CA2, TMEM98, HINT1, SORBS2, FGFR2, KCNJ15, ELF3, SH3YL1, C6, STARD10, SOX4, APLP2, SERPINA4, CLDN1, C12orf75, CAV2, TM4SF4, TCEAL4, FLRT2, TMT1A, SOX9, PRDX2, PAWR, RBP1, S100A13, CD59, SERPINA5, GLIS3, GSTP1, KIF12, SPINT1, LEFTY1, SLC4A4, LGALS4, RAMP1, NTRK2, ECHDC2, DSTN, TSPAN8, MMP7, MAOA, CLDN3, WWTR1, CLDN10, PTPRK, KCNJ16, GMNN, UQCRQ, COL18A1, APP, SPTBN1, KIFC3, FBXO21, TUSC3, COMTD1, MT1E, FARP1, HNMT, PBX1, AQP1, CD24, EPHX1, CLU, CD81, ARL6IP1, FXYD2, PRDX5, IFITM3, C3, TTLL7, NR5A2, PPP1R1B, RAB3IP, ONECUT1, CYB5A, MAGI1, ACTN4, KRT18, HOMER2, TCEA3, COX20, WNK2, CYS1, TRPV6, ACAA2, CNN3, SERPINA6, TPM1, SOD1, ISYNA1, AHCYL1, SPP1, SLC3A1, NHSL3, CCND1, CLDN7, MTUS1, SLC44A3, SCD5, TNFRSF12A, HES1, EPHB6, MUC6, SERPINA1, EPCAM, WLS, LGALS3BP, WWC1, VWA1, MEIS2, TST, CTSH, CFI, NFIC, TMEM205, GTF2I, METRN, FGFR3, ANXA9, ALDH3A2, SKP1, ANXA5, AKAP7, ANXA3, TM4SF1, SAT2, CDH1, ARSL, SLC37A4, PKHD1, SPATS2L, DSP, RBPMS, TESC, GATM, IGFBP7, SERPING1, SDC4, HMGN3, SOD3

Column: 41598_2024_68109_MOESM2_ESM.xlsx-All_Cells-Unnamed_22
Genes (199): JUNB, MAFB, C5AR1, STX11, MT-CO3, CPVL, CFP, CD48, TNFSF10, YBX1, C19orf38, ANXA5, ARPC5, RHOA, HLA-DRB1, SH3BGRL3, RHOG, PRAM1, MT-ND3, ARPC2, SLC11A1, RNF149, MNDA, VIM, SLC7A7, MSN, FGR, LTA4H, AIF1, LYST, LMO2, RNASET2, CLEC7A, CFD, PTPN6, RNF144B, HLA-DRA, S100A8, FTL, CAP1, RXRA, SH3BGRL, LGALS9, WSB1, LSP1, APOBEC3A, PTPRC, SOD2, HMOX1, VASP, TMSB10, CLEC12A, NUP214, P2RY13, CD300E, RGS19, FLNA, HCK, CD37, LGALS1, POU2F2, LAPTM5, EMP3, CSTA, GNAI2, TBXAS1, S100A11, OAZ1, IGSF6, TKT, GMFG, GPSM3, LRRC25, PYCARD, NFKBIZ, TYROBP, CD74, LILRB1, BRI3, FCN1, HLA-C, CTSZ, LILRA5, GRB2, CYBA, BID, H3-3A, CD68, SAT1, CMTM6, DUSP6, HCLS1, RILPL2, BIN2, FCER1G, DOCK2, SRGN, RNF130, GLIPR1, MYO1G, TNFRSF1B, MAPKAPK3, ARHGDIB, TNFAIP2, CORO1A, LCP1, PTP4A2, MPEG1, NAAA, TMSB4X, GIMAP4, LYZ, PRKCB, MT-CO2, S100A6, CD302, ARPC1B, CPPED1, NPC2, IRAK3, B2M, WARS1, TCIRG1, ATG3, FCGR3A, HLA-DPA1, SERPINA1, LILRB3, PFN1, CD52, LILRB2, IFITM2, MYD88, FKBP1A, MS4A7, WAS, ITGB2, DOCK8, IFI30, STXBP2, HLA-B, BCL2A1, CTSS, ZEB2, CSF1R, ACTR2, COTL1, ZFAND5, CD53, HLA-DPB1, MYO1F, FCGRT, AP1S2, S100A9, NACA, CARD16, SLC31A2, RGS18, LST1, EFHD2, FTH1, FGL2, S100A4, TPM3, MT-CO1, MTPN, ARRB2, ACTB, TNFSF13B, PRELID1, SCIMP, CST3, THEMIS2, LRRFIP1, NAMPT, LYN, PSAP, CASP1, SAMHD1, NCF2, PLEK, LILRA2, DUSP1, EVI2B, CEBPB, HLA-E, SERP1, PILRA, CYBB, C1orf162, ARPC3, FPR1, SH3BP2, SMAP2, TYMP, LIMD2, TSPO, ASAH1, SPI1

Column: 41598_2024_68109_MOESM2_ESM.xlsx-All_Cells-Unnamed_23
Genes (201): ASF1B, MZT2B, CENPW, SNRPG, FAM111A, SEPTIN6, HNRNPD, IDH2, TUBA1B, MZT1, KIF11, PTTG1, GMNN, PPIA, H2AZ2, PSIP1, TPX2, TPM3, TK1, CDCA5, SPC25, YBX1, NUDT1, USP1, PCNA, H2AC14, UBE2C, MAD2L1, DNAJC9, ARPC1B, PTMA, NUF2, FEN1, H2AX, RANBP1, H2AZ1, DDX39A, DLGAP5, PTPRCAP, CCDC167, KIF22, PSMB8, SRSF3, IFI16, IL2RG, CDCA8, MAZ, UBE2S, GAPDH, IL32, H3-3A, EZH2, CEP55, CD52, GMFG, TACC3, MSN, LDHA, LCP1, ACTB, ACTR3, DUT, KIF23, LSM3, SET, BUB3, ORC6, SUB1, RRM1, DHFR, SNRPB, RAD51AP1, CENPK, HMGN1, SKA2, CD247, KIF2C, NCAPG, RAC2, PSMA7, HNRNPF, PSMB9, PTPN7, PSME2, CARHSP1, CRIP1, CENPE, RPSA, HELLS, TMSB4X, SLC25A5, MYL6, HNRNPA2B1, CD3E, SMC2, HMGB2, CENPN, UBE2T, SUMO2, CKS1B, HMGB1, ATAD2, SMC4, PTPRC, CCNA2, PSMA4, GZMA, LCK, CLSPN, CKS2, RAN, COTL1, CBX5, ASPM, KIFC1, HMMR, CENPF, NUSAP1, MXD3, CBX3, HNRNPR, ARPC5, HNRNPA3, LDHB, SNRPD1, CD99, TYMS, DEK, SNRPF, RPA3, CFL1, LSM5, ARPC2, NPM1, MKI67, HMGN2, CENPM, CD96, H1-3, CLIC1, TUBB, MCM7, TOP2A, PFN1, RAD21, PRC1, LSM4, STMN1, H4C3, PARK7, COX8A, TUBB4B, CALM1, ATAD5, FBXO5, EVL, ANP32E, ZWINT, CDKN3, CHCHD2, NDC80, ABRACL, CD3D, HINT1, ACTG1, PHF19, IFT25, DTYMK, GTSE1, BIRC5, LMNB1, H1-5, SRSF2, CORO1A, SIVA1, VDAC3, PPP1CA, RPLP1, TMEM106C, ITM2A, AURKB, KPNA2, KIF20B, HNRNPA1, NAP1L4, CALM3, RRM2, DNMT1, ENO1, NASP, SMC3, ANP32B, ARHGDIB, NUCKS1, NKG7, TMPO, RBBP7, CDK1, CCNB2, PCLAF, VIM

Column: 41598_2024_68109_MOESM2_ESM.xlsx-All_Cells-Unnamed_24
Genes (180): TMC8, HNRNPH1, SETX, MT-ATP6, ZNF831, FYB1, SEMA4D, DDX17, PPP2R5C, N4BP2, EMB, RESF1, CD8A, NKTR, CLEC2D, JAML, SNTB2, SLFN12L, IL10RA, EVL, ATM, DGKA, DDX39B, CXCR4, SEPTIN2, UHRF2, TUT4, TRIM22, ITGA4, HLA-E, MT-ND1, SLA, UTRN, TTN, GIMAP5, PDE7A, STK17A, PRPF38B, ERAP2, SMG1, NPIPB5, GPRIN3, TXNIP, NIN, SLFN5, TC2N, CCL5, SYNE2, SYNRG, MBNL1, BPTF, CCDC88C, AAK1, PIP4K2A, SPOCK2, EPB41, LNPEP, OGT, ZFP36L2, OGA, LCP1, IKZF3, ATRX, MACF1, ARAP2, AKNA, IL6ST, CD2, MDM4, ATF7IP, VPS13C, NLRC5, HLA-F, IKZF1, ZBTB38, SLC4A7, THEMIS, HELB, PRRC2C, GZMK, PCNX1, MT-ND3, MT-CO3, GPR171, MT-CO1, ITGA1, CBLB, RSRP1, PDCD4, CRYBG1, MT-ND4, GCC2, CCSER2, CELF2, KDM5A, PTPRC, PNISR, PCSK7, CD3E, ATXN1, ATXN7, MYCBP2, CD96, PHC3, ARID1B, MAPK1, TLE5, PARP8, CCL4, SEPTIN9, ARHGEF1, FKBP5, SYNE1, DIP2A, ATP8B2, EEIG1, CFLAR, KLRK1, NCOR2, RORA, MT-CYB, TRIM56, ITGAL, ATP8A1, PRDM1, TNRC6B, SEPTIN7, TRAF3IP3, GOLGA8B, AKAP13, ETS1, ASH1L, KMT2A, SCML4, PPP4R3A, BCL11B, OXNAD1, ARGLU1, ITK, SMCHD1, N4BP2L2, DOCK8, HECA, ANKRD44, ANKRD12, NIBAN1, BTG1, FYN, BTN3A2, CEMIP2, WNK1, POLR2J3, MT-ND2, CD84, SYTL3, RBL2, RNF19A, CDK13, SMARCA2, SEPTIN6, BTN3A1, AHNAK, IQGAP1, INS, ZNF207, CD226, MT-ND5, PAG1, CD6, WIPF1, RNF213, SLC38A1, GZMA, PYHIN1, HNRNPU, MYH9, SLAMF6, IPCEF1, PIK3IP1, CD3G

Column: 41598_2024_68109_MOESM2_ESM.xlsx-All_Cells-Unnamed_25
Genes (193): RPL39, RPS27A, PTPRCAP, SNCA, CD2, EEF1A1, ICAM2, RPSA, NOSIP, REX1BD, ELOB, RPL30, PIK3IP1, ANXA2R, CCR7, IL7R, LIME1, RPS15A, RPL17, CD5, TLE5, LCK, RPS28, PLAAT4, RPL19, HSPA8, CD48, SEPTIN6, RPL10, CD6, ATP5PB, ACAP1, RPS6, RPL9, ZAP70, CD3D, IKZF1, RPS12, RPL23A, RPLP0, RPS17, RPS7, RPL6, RPS18, HBB, SNRPN, RCSD1, RPS4X, IFITM1, CORO1A, MCUB, GPSM3, FLT3LG, RPL14, EEF1G, HBQ1, PLSCR3, EEF1D, ANXA6, ATP5MC2, RPL12, NOP53, UCP2, FXYD5, TRABD2A, ITK, RPLP1, RPS27, CDC25B, LDHB, SARAF, OXNAD1, PFN1, RPS21, CD37, UQCR11, PCBP2, NACA, SIT1, CD7, RACK1, FCMR, RPS29, RPL3, GIMAP1, RPS23, SLC25A39, RPS3A, IL16, RIPOR2, RPS8, RPL37, RPS3, TBC1D10C, RPL35A, RPL28, MAL, PAXX, ITGB7, HLA-E, SCML4, LEF1, RPL29, S1PR1, HLA-B, SLC25A37, RPL7A, SEPTIN1, R3HDM4, CISH, RPL18, ARHGAP45, HCST, MT-ATP8, LIMD2, ARHGDIB, RPL32, ATP5F1A, EVL, PTPRC, TRIM58, ATP5F1D, RPL10A, RPS4Y1, SPOCK2, RPLP2, CD3E, RPS13, EEF2, LSP1, EMP3, CD247, SUN2, CD28, RPL21, LAT, RPL5, PIM2, EEF1B2, RPS5, STRADB, FAU, SKAP1, CD27, TESPA1, GIMAP5, RPS14, RPL34, RPL13, RPS15, ALAS2, TRAF3IP3, SELL, ATP5MG, MT-ND6, RPL36, GIMAP7, IL32, C12orf57, TMC8, RPS26, CAMK4, CYFIP2, LSM8, TCF7, TAGAP, RAC2, CD3G, GYPC, ARHGAP15, MT-ND4L, RSRP1, RPL11, GIMAP4, TRIR, RPS19, CD52, HBM, RPL22, ATP5F1E, RPS25, FYB1, RPL26, NCOR2, HBA2, RPL18A, ATP5MK, HBA1, TRAT1, RPL4, LTB, B2M, GSTK1

Column: 41598_2024_68109_MOESM2_ESM.xlsx-All_Cells-Unnamed_26
Genes (198): IVNS1ABP, ANPEP, FLOT2, GNB2, H3-3A, VNN2, RGS18, GLUL, ABTB1, EFHD2, GMFG, IL17RA, TKT, TNFRSF10C, ITM2B, CFLAR, OAZ1, LSP1, NAMPT, MXD1, JUNB, CMTM2, ANP32A, ATP5F1E, S100A9, RIPOR2, IFITM2, GCA, SERPINA1, MMP9, NABP1, CDA, CXCR1, STEAP4, CSF3R, CEBPD, CEBPB, STX3, IL6R, S100P, OGFRL1, ACTN1, VMP1, RFLNB, ARHGAP9, G0S2, VASP, CD55, CD93, PTEN, GPSM3, SEC14L1, SELL, B2M, IER2, WIPF1, CMTM6, IQGAP1, LRRK2, DAZAP2, MEGF9, KDM6B, MYO1F, BASP1, CAP1, SLC2A3, AQP9, FCGR3B, NBEAL2, ZFP36L1, LAPTM5, HCLS1, HLA-B, SHKBP1, SORL1, PLEK, TLE3, MMP25, RAB11FIP1, PHC2, BOD1L1, SLC11A1, APOBEC3A, MIDN, SAT1, OGA, LST1, TYROBP, SSH2, LILRB3, ALOX5AP, MGAM, CNN2, FPR2, IFRD1, ALOX5, PROK2, RTN3, NCF2, SLC6A6, JAML, HLA-C, LCP1, FPR1, PADI4, SRGN, FFAR2, S100A12, SKAP2, ACTB, CSF2RB, CYP4F3, PTGS2, ATG16L2, ICAM3, R3HDM4, CELF2, RNF149, ACTR2, HYCC2, CCPG1, MSRB1, CORO1A, KCNJ15, USP10, WAS, YPEL3, NCF4, SDCBP, TALDO1, RASSF3, DUSP1, FRAT2, PTPRE, XPO6, NIN, LYST, CLEC4E, TXNIP, NIBAN1, FCGR2A, FGD3, MCL1, PELI1, IL1R2, PYGL, HLA-E, RASSF2, C5AR1, RESF1, SPI1, BCL6, BCL2A1, FMNL1, SOD2, NCF1, IGF2R, ZDHHC18, CXCR2, LITAF, CREB5, PLXNC1, MME, RGS2, FTL, S100A8, SLC25A37, LBR, EVI2B, RHOG, NADK, FYB1, TMEM154, FTH1, TSC22D3, PRKCB, CTSS, GNAI2, VSIR, DOCK5, H3-3B, ACSL1, RNF24, LYN, SMCHD1, SLA, COTL1, FOS, PTPN6, ARRB2, MNDA, MBOAT7, PTPRC, NFE2, ARPC5, ADGRG3, SMAP2, HSPA6

Column: 41598_2024_68109_MOESM2_ESM.xlsx-All_Cells-Unnamed_27
Genes (200): OGT, EEF1A1, GPR183, RNF130, RPS23, HLA-DQB1, CLEC4C, RPL10A, TGFBI, UGCG, MEF2C, RPL3, HSP90B1, SRP14, SAMHD1, LSP1, SRGN, ALOX5AP, RPS8, SPCS1, DERL3, CYBA, HMGN1, NUCB2, DBNL, NGLY1, NOPCHAP1, RNASET2, PRKCB, RPL34, PYCARD, FAU, UCP2, HLA-DRA, ZFAT, HNRNPA1, PACSIN1, PLD4, IRF7, LAMP5, EEF1B2, OFD1, MPEG1, CCDC88A, RPS7, HINT1, RPS6KA4, RPS11, B4GALT1, TRAM1, IRF8, RPL23, HLA-DQA1, NIBAN3, HIGD1A, P2RY14, IRF2BP2, RPL10, SCAMP5, IKZF1, FERMT3, PABPC1, NPC2, RPLP0, CD74, SYK, HLA-DPB1, NACA, DCK, SLC15A4, ST6GALNAC4, MIF4GD, RPL15, IRF4, DPYSL2, RPS21, PPP1R14B, LILRA4, WDFY4, APEX1, SCT, CORO1A, MAPKAPK2, RPS6, FCHSD2, TSPAN13, PLEK, C12orf75, RPS10, CLN8, RPS4X, RASSF2, PLAC8, MS4A6A, RNASE6, RPS9, CD4, RUNX2, CD164, ARPC1B, PTCRA, SPIB, BCL11A, TM9SF2, SSR4, SERBP1, CXCR3, TRAF4, ADA, HLA-DRB1, LDHB, VAMP8, DDX5, PTPRCAP, CAT, CBFA2T3, CYBB, HLA-DMA, CSF2RB, HLA-DMB, PLP2, NCF1, IDH3A, UBE2J1, RPL37, PTPRE, ERN1, ERCC1, DNASE1L3, RPL11, IL3RA, SFT2D2, RPL22, TCF4, RPS28, TRIM22, GNG7, RPS3A, VEGFB, CLIC3, SUB1, MAP1A, FCER1G, SEC61B, LILRB4, SEC61G, SLAMF7, PTPRS, CD2AP, ITM2C, CCDC50, RPL7A, SEL1L3, GAS6, RPL26, SELL, STMN1, CD37, CTSC, RPL6, ERP29, HNRNPA2B1, RRBP1, COMMD6, GRN, TPM2, A1BG, SMPD3, UNC93B1, RPS12, HERPUD1, RPSA, SULF2, HLA-DPA1, BCL7A, BLNK, GAPT, TYROBP, MYL12A, PPM1K, CNPY3, MZB1, ABHD15, CST3, GLIPR1, APP, GZMB, ARPC3, PARK7, RPS29, RPS13, PHB1, PPIB, SERPINF1, PPIA, OSTC, THEMIS2, LRRC26, JCHAIN, CYB561A3

Column: 41598_2024_68109_MOESM2_ESM.xlsx-All_Cells-Unnamed_28
Genes (200): RPL41, CYSTM1, GARIN5A, FXYD3, KRT8, MMP28, NDUFS6, LAPTM4B, KRT7, IGFBP2, ANXA4, CTRC, PKM, DKK1, MT-ND3, CPB1, OCIAD2, ZG16B, TFPI, BLOC1S1, C4BPB, GCNT3, NME1, TIMP1, TGM2, CELA3A, CAVIN3, CLTB, CNPY2, PLA2G1B, MT-CO3, ABCC3, PLPP2, TFF1, ARPC1A, ID1, MT-CO2, MT-CYB, DHRS9, ALDH1A3, KLF5, NNMT, RPL8, CST3, JPT1, VSIG2, KRT18, NACA, PNLIP, CEACAM5, MT-ND1, LYNX1, SPINT2, PLAT, HINT1, IFI27, GPX2, GOLM1, CPA2, PRSS1, AKR1C3, MSLN, EPCAM, MGST1, REG1A, TXN, MT-CO1, TM4SF5, RRAS, CPA1, ORMDL2, MYDGF, MT-ND2, PLAAT3, CLDN7, ANXA10, ETFB, ATP5F1B, CALB1, SLC39A4, DSP, DUOXA2, GFUS, IGFBP6, NR2F6, S100A16, ITGB4, MYL6, PPFIBP1, XPOT, CTRB1, MARCKSL1, PRDX1, APLP2, IFITM3, IGFBP3, LGALS4, CTRB2, CMBL, ETHE1, MT-ND4, LIMA1, REXO2, BACE2, TPT1, PHLDA2, MT-ATP6, GAPDH, TSPAN8, CKB, CDKN2A, S100A6, TSPAN3, S100P, MUC5B, DEFB1, CEL, LGALS3, DUOX2, LMO7, CAV1, MDK, S100A13, HBB, PPP1R14B, TFF3, MGST3, MRPL36, TRNP1, COL17A1, FTH1, BLVRB, SOD1, MUC1, PTPRF, RAB25, PPA1, HEBP2, NQO1, CHCHD2, CLPS, SPINK1, DYNLL1, SYCN, TM4SF1, LCN2, TCEA3, KRT20, PRSS3, ERBB3, RPS12, AGR2, GSTP1, REG4, SERPINE2, KRT19, CD55, BRI3, TST, SPATS2L, SELENOW, RARRES1, SACK1A, SDR16C5, AMY2A, PERP, CEACAM6, LGALS3BP, DMBT1, C19orf33, S100A10, RAC1, S100A11, WFDC2, ATP1B1, CTSE, ELF3, DSG2, LYPD2, SNCG, GP2, TUBA1C, CD63, CLIC1, ANXA2, ITGA6, TCN1, TSPO, CD151, CELA3B, CELA2A, RACK1, CAMK2N1, GNS, RPS26, TSPAN31, PDLIM1, CD59, SLPI, ASPH

Column: 41598_2024_68109_MOESM2_ESM.xlsx-All_Cells-Unnamed_29
Genes (197): CD302, CTSZ, VSIR, FYB1, ATP5MF, SAMHD1, CTSS, APLP2, DUSP6, MT-CO3, OAZ1, CORO1A, JUNB, ATP5MJ, SLC7A7, ELOB, MACROH2A1, PFN1, MSN, CSTA, NFKBIA, NAMPT, HLA-DRB1, MEGF9, GNAI2, GLRX, RNF130, RSRP1, FKBP1A, CEBPB, FMNL1, CD93, MYO1F, CLEC7A, CD37, PTPRC, ACTR2, FGR, MPEG1, CD44, KIAA0930, SOD2, GLIPR1, ASAH1, FTH1, EVI2B, FCN1, POU2F2, RACK1, EHBP1L1, S100A9, OGFRL1, GMFG, LYST, CYBA, MNDA, TMSB4X, AP1S2, BLVRB, SPI1, ALDOA, ATP6V1B2, PLEKHO1, LMO2, CFD, LGALS2, TALDO1, CSF3R, PSAP, MCL1, LGALS1, LRRK2, PRKCB, JAML, MT-CO1, NCF2, ZFP36, CD48, IGSF6, NCF1, FTL, AOAH, LAMTOR4, KCTD12, PILRA, LRP1, RPS13, TKT, MS4A6A, CEBPD, BRI3, FERMT3, CST3, SH3BGRL3, ACTB, LYN, H3-3A, ATP5ME, SLC11A1, FCER1G, VCAN, MT-CO2, VASP, SRGN, LILRB2, S100A11, MYO1G, CARD16, CFL1, CD300E, EFHD2, CYBB, DMXL2, PTP4A2, ACAP2, NAGK, S100A12, LRRC25, HCK, S100A8, COTL1, TNFRSF1B, LTA4H, CLEC12A, GPX1, RIPOR2, FLNA, C1orf162, GSTP1, SDCBP, TSPO, RHOG, CASP1, EMP3, IFNGR1, MT-ND3, TYROBP, CD68, PTPN6, IL1B, PYCARD, AIF1, HLA-C, ARPC3, FOS, ARRB2, GCA, CMTM6, ASGR1, PTPRE, PCBP1, PFDN5, ATP5F1E, TYMP, CD36, GRK2, FPR1, NAIP, CD14, MT-ND4, TNFAIP2, CFP, LYZ, TNFSF13B, TMSB10, IER2, FGL2, MT-ATP6, NBPF10, FCGRT, CD74, VMP1, EIF4A1, PABPC1, NUP214, CNPY3, PPT1, HLA-DRA, S100A6, LST1, BCL2A1, STXBP2, ATP5MC2, ITGB2, GRN, SERPINA1, ATP5MG, S100A4, ADA2, VIM, LAPTM5, CD52, IL17RA, CPVL, ZEB2, ARPC1B, LCP1

Column: 41598_2024_68109_MOESM2_ESM.xlsx-All_Cells-Unnamed_30
Genes (201): ATP5MC1, MARCKSL1, GOLM1, VSIG1, PERP, USH1C, MGST3, CDH1, LYZ, ATP5F1B, MGLL, HSP90AB1, NECTIN2, ATP5MC2, S100P, ZNF706, LAD1, SELENOF, AMN, SERF2, CLDN7, SEM1, ACTG1, RAB11A, TSPAN8, OCIAD2, MT-CO1, AFDN, NME2, KRT19, LDLR, CTSE, SPATS2L, SPINT2, GALNT3, ANXA10, TMEM54, MZT2A, SELENOS, ABHD2, RAB2A, MT1G, ATP5ME, BIK, MZT2B, ATP5PD, DBI, PDLIM1, YWHAZ, SELENOW, CDC42EP5, JUP, RAC1, ELOB, SLC44A4, GPX2, KLK11, TMSB10, CTTN, C19orf33, TSPAN1, TPM1, ATP5F1D, COX5B, SERPINB6, SMIM22, RAB25, UQCR10, KLF5, GFUS, EZR, SLC39A4, SLC40A1, TRNP1, ELF3, PRR13, PLBD1, ADAM9, SF3B6, KRT18, GNB2, TSPAN3, ERBB3, GNG5, TRAK1, CLDN18, LAMTOR5, ALDH2, TOMM5, JPT1, NAPRT, PLPP2, SNU13, BACE2, ATP5MF, IFI27, ANXA2, KRT8, ARL6IP1, TRIR, ANXA3, PPP1R14B, FDFT1, EIF4G2, ATP5F1C, TMEM141, TM4SF1, TM4SF4, RPLP0, ATP5MK, EPCAM, SFN, TMEM258, CYSTM1, ITGA6, S100A10, MYL6, VSIG2, TAF10, ATP5F1E, AHNAK, HEBP2, HDHD3, CSTB, TAGLN2, MAL2, GPRC5A, S100A6, AKR7A3, CAPN8, CISD3, PPIA, GSN, TFF2, C12orf75, ITGB4, COX7A2, ANXA4, CRIP1, UQCR11, METTL26, S100A11, SOD1, PPDPF, SLPI, CREB3L1, CLIC1, KRT7, MT-CO2, LGALS3, MICOS10, PPA1, PRR15L, CHCHD2, ATP5MJ, RPS17, TMEM238, DSG2, PTMA, LSR, MYDGF, ATP5PF, ATP5PB, FLNB, DSP, TFF1, TXN, ATP5IF1, AGR3, MT1E, CA9, FXYD3, MT-ATP8, PRDX1, COX6C, SERINC2, RPS6, GNAS, ATP5MC3, REG4, RALBP1, MTLN, COX5A, CD24, TACSTD2, ELOC, MIF, MT-ND4L, LMO4, TSPO, CAMK2N1, GSTP1, SPTBN1, ATP1B1, MYH14, AGR2, GAPDH, LGALS4, COX6A1, SMIM26, APP

Column: 41598_2024_68109_MOESM2_ESM.xlsx-All_Cells-Unnamed_31
Genes (198): PAK1, AHNAK, VCAN, MT-ATP6, CD14, MT-ND2, CD300E, NCF2, MEGF9, MSN, CDC42EP3, ARPC1B, NIN, CTSS, CCDC88A, RIPOR2, FGL2, EVI2B, HCK, PLEK, EIF4A1, S100A12, CD36, AP1S2, DUSP6, FYB1, SLC2A6, TLN1, KCTD12, IGSF6, STXBP2, PTPN6, FCGR3A, FOLR3, ACTB, PRELID1, LGALS2, TMSB4X, RPL37, PID1, NAGK, ARPC5, DOCK8, AGTPBP1, VSIR, TPT1, AIF1, HLA-DRB5, IRAK3, CPVL, SAMHD1, RPS8, CKAP4, CD48, C5AR1, POU2F2, PYCARD, MT-CO2, PIK3AP1, PTPRC, EEF1A1, SYK, ATP5MG, GNAI2, TRIM38, LILRB3, TKT, CDKN1C, OAZ1, LST1, PTPRE, OGFRL1, FLNA, NFAM1, WARS1, IGLL5, CFD, MTPN, PFN1, FTL, MNDA, P2RY13, ADA2, FCER1G, CFP, HLA-DPA1, TGFBI, EMILIN2, TNFSF13B, MS4A6A, SLC11A1, C1orf162, FTH1, TNFRSF1B, TLR8, S100A6, NBPF10, DOCK2, RNF130, S100A8, LGALS1, IL17RA, PABPC1, MAP3K3, PRKCB, LYZ, LCP1, TNFSF10, FCN1, CST3, ACTR2, MYO1F, AOAH, CARD16, TYMP, SERPINA1, S100A10, MT-CO3, LAPTM5, LILRA2, CDA, LILRB1, CYBB, SIGLEC10, HCLS1, PILRA, GAS7, RPS11, LRRK2, CD74, TPM3, LILRB2, LYST, CAST, COTL1, NUP214, VIM, HOOK3, TMSB10, JAML, PLXDC2, MT-ND3, ATP5F1E, CAMKK2, RACK1, ATP5PB, S100A9, EFHD2, CSTA, NAIP, GPX1, MYO1G, CLEC7A, MT-CO1, TYROBP, MS4A7, FPR1, NCF1, ATP5ME, QKI, S100A4, BRI3, TMEM170B, ST8SIA4, BIN2, CPPED1, LMO2, ZNF106, MT-ND4, GRK2, LYN, GPCPD1, RPS24, PLBD1, PLEKHO1, CALHM6, RPS28, ZEB2, LRRC25, RBP7, GMFG, ITGB2, BID, DMXL2, NACA, CLEC12A, C19orf38, APLP2, MPEG1, PSAP, LILRA1, LRRFIP1, TALDO1, MT-ND1, CYP1B1, MBD2, UTRN, FGR

Column: 41598_2024_68109_MOESM2_ESM.xlsx-All_Cells-Unnamed_32
Genes (199): TXNIP, BAZ1A, HLA-A, RPS18, IDS, MT-CO1, HLA-B, APBB1IP, COMMD6, PRMT2, HNRNPA1, CALM1, RPS15A, CD69, LTB, GMFG, SAMSN1, PRKCB, RPL38, CD3E, CXCR4, RNF213, SMCHD1, RPL27A, GZMM, RBM39, RPS25, RPL11, AKNA, HLA-C, TRAF3IP3, FKBP5, PDE7A, TPR, SP100, RPL19, YPEL5, CD48, PPP1R12A, RPL13, RPL10, CD2, TSC22D3, HERPUD1, CELF2, RPL36A, HLA-E, GZMK, ETS1, RPS8, H4C3, RPS27, CD37, RPL30, MS4A1, TRAF5, RPL23A, DUSP2, MT-ND5, ITM2A, SYTL3, MT-ATP6, ZFP36L2, STK4, PDCD4, GZMH, FNBP1, RASSF5, RPL5, CORO1A, RPSA, ATM, ACAP1, STK17A, DDX5, FOSB, CD8A, HLA-DPB1, CD79A, UTRN, IL32, SLA, FYN, CFLAR, RPS28, RPS27A, ISG20, CDC42, VAMP2, JUNB, RAC2, RUNX3, RPL35, CD3G, MT-CYB, WIPF1, CCL4, LCP1, RPL41, HCST, RPL18, RGS2, PDE4B, MCL1, LAPTM5, SRSF7, TMEM154, APOBEC3G, RPS4Y1, RPS7, RPS12, IL2RG, EVI2A, RPL10A, RHOH, ICAM3, ZFP36, ARHGDIB, HLA-F, EVL, DDX3X, PSMB9, MT-CO2, USP15, CCND3, RPS10, RPL7A, CST7, IRF1, CD96, PTPN7, DUSP1, INPP5D, MT-ND4, LCK, TNRC6B, H3-3B, MT-ND3, REL, BTG1, CD53, TMA7, SAMD3, RPL3, MT-CO3, RPS21, NR4A2, EMB, GZMA, NABP1, TNFAIP3, ARL4C, PNRC1, DHX36, TMSB4X, HMGB1, RNF19A, EVI2B, RPL17, NKG7, CD8B, PRF1, JUND, B2M, RPL14, IL7R, CDC42SE2, SON, RPS29, CD52, RPL28, SLC38A1, PPP2R5C, HNRNPH1, STK17B, RPL21, KLF6, BIN1, TAGAP, SRGN, BTG2, SMAP2, IFITM2, ANKRD12, RPS2, CYTIP, SELL, FAU, ELF1, PTPRC, CD3D, CCL5, IKZF1, MBNL1, RPL26, RPS3, LIMD2, RPL27, PARP8

Column: 41598_2024_68109_MOESM2_ESM.xlsx-All_Cells-Unnamed_33
Genes (201): CD74, RAMP1, TSPAN1, PRDX5, PLEC, IL32, CLDN7, FOS, GSTP1, LMO7, TSPAN8, IFITM2, CLDN3, DKK1, KLK10, HLA-DPA1, DNAJB1, YPEL3, S100A10, DYNLL1, TSPAN3, JUP, MARCKSL1, ZNF706, CLTB, H1-0, HLA-DQA1, CLDN4, UBD, GPX4, ITGB1, IFITM3, HSD17B11, H2AC19, KRT13, ARL6IP1, PDCD6, ST14, MACC1, KRT8, MDK, ANXA5, NAPRT, ASPH, TMEM176B, SDR16C5, KRT23, FXYD3, JUND, FLNB, HLA-DRB1, SPINK1, ANXA2, RHOC, ATP5MF, UBC, LYZ, MSLN, MAL2, ACTB, SOX4, TINAGL1, SLC39A4, PRSS2, HLA-B, SPTBN1, TAGLN2, SH3BGRL3, TM4SF4, CHMP4B, MUC1, CTSE, PRSS8, G0S2, TMEM176A, ACTG1, RPS26, HLA-DRA, TFPI, SMIM22, C19orf33, ANXA11, HSP90AB1, SPINT2, GABRP, SAT1, HSPA1A, NME2, SPINT1, TM4SF1, ATP5F1E, PPDPF, SRI, SDCBP2, CYBA, NQO1, CD59, HSPA1B, S100A6, CFL1, CEACAM5, TNFRSF12A, S100P, GRN, ANXA3, PTTG1IP, RAC1, HLA-C, FAT1, VSIG2, HMGA1, PRSS22, KRT18, CST3, PHLDA2, LY6E, UBE2H, CLDN18, CD55, OCIAD2, KRT19, SFTA2, ATP5MK, COXFA4L3, B2M, FHL2, TMBIM1, IFI27, ADIRF, FTH1, ITGB8, PLAT, MUC4, LGALS3, LCN2, WFDC2, AGR2, SERINC2, CXCL1, KRT7, MYL12A, CAV2, PLAAT3, TMSB4X, CYSTM1, CEACAM6, TPM1, CTSH, CXCL3, CALM2, TACSTD2, SLPI, ATP5F1B, ELOB, TMSB10, CAMK2N1, PERP, S100A14, MMP7, TSC22D1, MET, PPIA, GCNT3, IFI6, PSCA, LSR, HPGD, F3, HLA-A, YWHAZ, S100A16, LAMB3, HSD17B2, EPCAM, FAM3C, HSPB1, CHCHD2, SELENOW, MUC20, PNPLA2, LGALS4, PDZK1IP1, COX6A1, TFF1, SEM1, PLAC8, S100A11, ANXA1, APLP2, GNAS, TCN1, ATP6V0C, NICOL1, CD24, HLA-DQB1, CD151, CXCL5, MT-ATP8, ELF3, GPRC5A, PRR13

Column: 41598_2024_68109_MOESM2_ESM.xlsx-All_Cells-Unnamed_34
Genes (201): SFN, NQO1, TMEM141, TIMP1, FIS1, UQCRQ, RAB25, GFUS, ATP1A1, HSPE1, MGST3, CLIC3, ARF1, AGR2, CLDN18, RAC1, TFF2, TAGLN2, FHL2, DEGS2, MRPL52, NDUFA6, PTTG1IP, COX7C, CYB5A, COX5B, CHCHD2, CAPN8, TMEM258, MGAT4B, LGALS3, CTNNA1, MRPL14, ABCC3, OCIAD2, SEC61G, KRT7, SOD1, COX8A, CAPN2, HMGN3, COXFA4, NDUFB1, SLC35B2, COX6C, S100P, HINT1, TM4SF1, PGC, SDC1, MSLN, C6orf132, SLPI, ZNHIT1, LYZ, LSM5, PPDPF, LGALS4, CTTN, VILL, PLAAT3, S100A10, ARL6IP1, H3-3A, TFF1, SLC40A1, S100A11, UBR2, CLU, SPCS1, CA9, GSTM3, F12, RPS4X, CLDN4, MRPL41, AKR7A3, PPIA, CLTB, HSD17B2, ETFB, CDC42EP5, CTSE, NPDC1, KRT19, TMPRSS4, TMEM176B, GPX2, GUK1, BACE2, TXN, IFI27, TSPAN3, GOLM1, ELF3, GSTP1, LMNA, TFF3, PLA2G10, BTF3, UBL5, TST, CLDN7, BSG, KRT8, RPL41, STARD10, CSTB, TSPAN8, PRDX5, CKB, ONECUT2, MGST2, KDELR2, MUC1, S100A6, CXADR, ERBB3, PPA1, RABAC1, COX6B1, RHOC, NDUFA2, S100A14, CAMK2N1, PIGR, SPINT2, EPCAM, BLVRB, TMBIM1, SYT8, AMN, PDLIM1, HSP90AB1, RPS23, TMC5, AGR3, AP1M2, GSTO1, TSPO, CEACAM6, SLC29A1, NDUFB3, DEFB1, VDAC1, TM9SF3, RPL12, MAL2, MLPH, ZG16B, CYP3A5, MRPS21, SLC44A4, REG4, MEA1, ETHE1, CYSTM1, CD59, CBR1, DNPH1, SMIM22, RPL8, CANX, CST3, SCCPDH, RNASE1, TMEM167A, HDHD3, LCN2, C19orf33, EMP2, COX7B, DSTN, CD151, COMTD1, CRIP1, TSPAN1, NBL1, MARCKSL1, PHLDA2, LGALS3BP, MRPL2, ANXA4, MICOS13, ATP1B1, PERP, LSR, TMEM63B, YIPF3, FXYD3, PRELID1, PTMA, VSIG2, KRT18, PDZK1IP1, NDUFB10, RASSF7, NDUFB2, MUC13, RPA3, TXNDC17

Column: 41598_2024_68109_MOESM2_ESM.xlsx-All_Cells-Unnamed_35
Genes (193): ATP5MG, RPS24, RNASET2, TPP1, GPR34, TMT1A, F13A1, PLTP, LY96, C1orf162, CTSZ, HCLS1, ATP5F1E, LTC4S, CSF1R, NME2, RNASEK, RACK1, RNF130, LRP1, MICOS10, ARPC1B, RPL26, RPS14, ALDH2, MS4A6A, PSAP, RPL23, PPT1, RPS16, SELENOP, MT-ATP6, LST1, FKBP5, APOC1, MRC1, HLA-DPB1, ATP5MC2, RPL6, GABARAP, UQCR11, MARCKS, TNFSF13, FTH1, HLA-DOA, CYBA, HLA-DRB1, RPL9, BLVRB, CALHM6, MAN1A1, IGSF6, KCTD12, LAPTM5, TOMM6, FCGR3A, BST2, SARAF, COPS9, UQCRB, C3AR1, NPC2, CST3, HLA-DPA1, HLA-DRA, FCGRT, RPL17, MT-CO1, CD74, CYBB, APOE, VSIG4, PLAAT3, RPL19, DBI, HLA-DMA, A2M, RPL36A, CD4, SLAMF8, IFI30, ELOB, PLD3, C1QB, C1QC, ATP6AP2, CREG1, MT-CO3, MAN2B1, MGP, GNAS, BRI3, CTSC, LY86, EPB41L2, RPL37A, HLA-A, RPL27A, NOP53, MT-ND3, SELENOT, TMBIM4, STAB1, CD63, INS, RPS20, SH3BGRL, TMSB4X, MICOS13, GAA, PECAM1, TMEM176B, MT2A, SDCBP, CD81, HCST, OAZ1, LGMN, SLCO2B1, RGS10, HLA-DMB, MFSD1, MT-ND2, HLA-DQA2, MT-CYB, CLEC4E, AIF1, FCER1G, ADA2, MT-ND1, TYROBP, TRAPPC5, RPL21, CTSS, FCGR2A, ASAH1, DAB2, MPEG1, DBNDD2, RPS29, CXCL8, TGFBI, CD302, RPL3, RPL35, NCOA4, MSR1, HLA-DQB1, ITGB2, OGFRL1, ACSL1, MS4A7, FOLR2, CFD, EEF1A1, TMSB10, CRTAP, CD163, CPVL, ATP5ME, CTSB, NDUFB8, ARHGAP18, SAMHD1, FGL2, SELENOH, PFDN5, MS4A4A, RPLP1, ATP6V0C, EVI2B, EEF1G, ARPC3, FTL, GPNMB, RPL41, RPS11, ITM2B, HLA-DQA1, TPT1, C1QA, RPL13A, LYZ, MAF, CTSD, RPS19, GNG10, SNX6, IL18, B2M, CD68, RPS17, RPL38

Column: 41598_2024_68109_MOESM2_ESM.xlsx-All_Cells-Unnamed_36
Genes (196): NDUFB11, JCHAIN, SLAMF7, ELOB, MZB1, RPS29, SSR3, PDIA6, NACA, RPLP1, DNAJC1, PHPT1, COPS9, RPL24, HPGDS, DERL3, RPL37A, RRBP1, DDOST, DNAJB11, RPL21, PRDX2, DERL1, NANS, SPCS2, TNFRSF17, SUB1, TMBIM6, COX5A, USF2, COPE, GSTP1, FAU, SEC62, PRDX4, OST4, ATP5MK, EMP3, A1BG, ATP5F1E, AKR1A1, CYBA, MZT2B, TXNDC5, CD38, PEBP1, TPT1, COX7A2, KDELR2, LMAN1, ERGIC3, DNAJB9, BTG2, RABAC1, SSR4, ATP5MG, NDUFA1, FIS1, CREB3L2, CD81, SIL1, SARAF, OS9, TMEM59, MBD2, UQCRQ, HSPA5, ATP5MC1, SLC3A2, KDELR1, ATP5F1A, SPCS3, LMAN2, CLU, CRELD2, ATP5F1D, CUTA, TMEM256, SSR2, HSPA1A, SRPRA, ATP5MF, CCPG1, EIF5B, RPL7A, NDUFA3, UFC1, LTC4S, RPS10, SELENOM, SEC11C, RPL41, LAPTM4A, RPN2, ASAH1, RPS4X, ZNF706, REEP5, RPL36AL, FTL, FKBP2, MEF2C, KIT, MT-ND3, HSP90B1, RAC2, SRGN, RPL10, KLF13, GATA2, CD63, SERP1, RPL18, TXNL4A, ICAM3, SEL1L, NUCB2, ERP29, KRTCAP2, CLPTM1L, CNPY2, HSPA1B, ERLEC1, TMEM208, SPATS2, POU2AF1, TMED4, REX1BD, TSC22D3, P4HB, MT-ND5, HDLBP, DAD1, UFM1, TMEM258, SPAG4, TPSAB1, CPA3, RPL6, FCER1G, VWA5A, SELENOK, TENT5C, ATP5MC2, SMDT1, UQCRH, CD79A, ATP5ME, ARL6IP4, HM13, GNG7, IL33R, ATRAID, MANF, RGS1, ITM2C, PLPP5, IGLL5, PSMD8, PIM2, TMED9, MYDGF, GNAS, LY96, EEF1B2, DPP7, FCRL5, RPS28, XBP1, NDUFB1, HERPUD1, SPCS1, LRPAP1, SEC61B, ATP5PF, VIM, FKBP11, SRPRB, RPS26, RACK1, SAMSN1, COXFA4, SELENOS, ATP5IF1, RPL14, SDF2L1, ST6GAL1, H4C3, RPS23, AURKAIP1, CHID1, PPIB, TMED10, RPL5, MT-ND4, TXNDC15

Column: 41598_2024_68109_MOESM2_ESM.xlsx-All_Cells-Unnamed_37
Genes (195): FXYD5, RNH1, M6PR, RPS8, TMSB4X, MYDGF, PRDX1, ORAI3, HLA-DPB1, ACP5, HEXB, RPL37A, CTSC, CORO1A, HBA1, SPI1, RPL13, RPS27, APOL4, ATP5MC2, FOXP3, FTL, ITGB2, GNAI2, ATP5F1E, IER3, HLA-DQB1, ACE, RPS18, IFI30, LRPAP1, MAP3K1, CD52, S100A11, EIF1, HLA-B, PPT1, HBB, CD14, GLIPR1, HLA-DRA, CD74, SARAF, RPS24, CAPNS1, MS4A4A, RPS26, AIF1, LGALS1, CFD, HLA-DQA1, KCTD12, RPL10, LYZ, EEF1A1, FOLR2, GM2A, CAPG, RPS10, RPL3, BRI3, MFSD1, FBP1, TIMP2, MCOLN1, HNRNPH1, RPL39, BST1, SNCA, RPS28, HBA2, FCER1G, CTSS, RPL15, LRP1, OAZ1, HEXA, ITM2B, CTSH, VAT1, S100A9, TPT1, CREB3, LST1, DOK2, RACK1, MNDA, SH3BGRL, TOR2A, VSIG4, ATP6V1B2, CDC42, PSAP, GPR137B, GAA, HLA-DMB, OTOA, CYP27A1, P2RY13, B2M, ASAH1, RPS4Y1, TLE5, TSPAN4, GUSB, RNF130, BTBD19, RPS12, H1-10, CST3, RPLP1, APOC1, MS4A6A, CPVL, CTSD, REX1BD, CSTB, CHCHD10, CD68, C1orf162, PYCARD, CTSA, NUDT3, RPL34, SGK1, ACTB, LTB, TYROBP, KCNMA1, APOE, SULT1A1, ZNF37A, HLA-DRB5, TDRD3, FCGRT, PLA2G7, MAPKAPK3, CALR, MRC1, MARCO, MT-ATP6, LTA4H, CD81, RPL32, LIPA, FTH1, S100A4, LY86, RPL41, HLA-A, ATP5F1D, USF2, CTSB, HLA-DMA, GPNMB, RPL38, SLC25A6, CLEC7A, CYBA, HLA-DRB1, RPL36A, RPL21, ARPC5, ACTR3, LDLRAP1, CEBPA, DSN1, RPL36, HLA-DPA1, CELF1, CYBB, ALDH1A1, TREM2, CTSZ, HTRA4, C1orf56, SDCBP, TNNI2, MPEG1, MT-ND3, NPC2, RPS16, DHRS4L2, TNF, MGAT1, EGR2, RGL1, GPX1, GCA, OLR1, YBX1, RPS3A, GRN, VPS29, RPS6

Column: 41598_2024_68109_MOESM2_ESM.xlsx-All_Cells-Unnamed_38
Genes (200): HLA-DPB1, TUBB, COPE, COX8A, BARD1, NNT, PRDX6, SNRPD1, MT-CO3, RPS23, MYBL1, IRF8, H4C3, CD79B, BCL7A, EBF1, HJURP, PPP1CA, SPATS2, ZCCHC7, CENPM, NAP1L1, ACTG1, TUBB4B, RPS20, RHOH, GAPDH, CD79A, TPX2, GNG5, KLHL6, OAZ1, XPO1, MIS18BP1, NCAPG, UCP2, SMAP2, RPL6, MS4A1, CKS1B, STX7, POLD4, LYPLA1, UBE2J1, ANP32B, SYPL1, ARPC2, HNRNPA3, STK17B, TACC3, SERBP1, HMGA1, SWAP70, CHCHD2, TCEA1, ARHGDIB, TMED8, TPD52, MEF2C, CDCA3, EAF2, H2AZ1, SLC25A3, NDC80, HMCES, SEC14L1, DAAM1, RAP1B, RPL15, TOP2A, STMN1, LAPTM5, DCP2, SLC25A5, SMC4, HLA-DQA1, SRSF3, FNBP1, PTMA, PTTG1, ARPC1B, SUMO2, USP1, RNGTT, SMDT1, HLA-DQB1, BUB3, HMGN1, STAG3, RPS6, DEK, ELF1, CBX5, YWHAB, DLGAP5, ISG20, PRPSAP2, HLA-DMB, CDK1, TACC1, GYPC, NUSAP1, PPIA, H2AZ2, PPP1CC, UBB, PPP2CA, BLOC1S6, CD37, SMC2, LCP1, SHCBP1, PCBP2, TCL1A, CXCR4, RPS8, CD74, LYPLAL1, HLA-DMA, DBI, HLA-DRB1, MYBL2, NUCKS1, HMGB1, HLA-DRA, IRAG2, HNRNPA2B1, H3-3A, VPREB3, DBF4, PARP1, HMGB2, GGNBP2, CARHSP1, MKI67, CDKN3, TRA2B, TMPO, GCSAM, P2RX5, PAX5, RAN, CAPZA1, CBX3, BASP1, AURKB, MZB1, MBD4, HMGN2, HNRNPR, HNRNPA1, UBE2C, DCK, CCNA2, CORO1A, ACTB, ACADM, HNRNPM, RHOA, EZR, BIRC5, PTPRC, ANP32E, CFL1, MAD2L1, ARPC3, CENPF, ITGAE, CCNB2, HNRNPUL1, RBBP4, CDCA8, RPS11, HLA-DPA1, ARGLU1, RPL21, BUB1B, CD53, SNRPB, POU2AF1, RGS13, CCNB1, PRC1, RAD21, GTSE1, CNTRL, TOP1, CD38, CALM3, MRPL51, TUBA1B, LBR, CLTC, RFC1, BCAS4, CKS2, RPL23, SRSF5, PFN1, CD22
